Paper: PMC8564661
Gene lists read by software from the paper's tables and supplementary files (Rummagene). Names were converted to human gene symbols, whatever the organism studied; row order is not kept.

Column: resprot_v10i10e24969.nxml--Absolute_numbers_IU
Caption: on the markers available at the local pathology services. The results are shown in **Table 1**  Minimum data set from all sitesCD45CD3CD4CD8CD19CD56/16CD27Immunoglobulin DCD38
Genes (6): CD38, CD27, CD19, CD4, PTPRC, CD8A
